Paper: PMC3649712
Gene lists read by software from the paper's tables and supplementary files (Rummagene). Names were converted to human gene symbols, whatever the organism studied; row order is not kept.

Column: SCI2013-784629.pdf-42-Unnamed_2
Genes (11): TRPV5 TRPM8 TRPM7 TRPV6 TRPM5 TRPV1 TRPM4 TRPM6 TRPV3 TRPV2 TRPV4

Column: SCI2013-784629.nxml--Gene_symbol
Caption: (p) Voltage-gated sodium channelsSCN1ASCN1BSCN2ASCN2BSCN3ASCN3BSCN4ASCN4BSCN5ASCN7ASCN8ASCN9ASCN10ASCN11A
Genes (14): SCN3B SCN4A SCN2B SCN3A SCN8A SCN2A SCN7A SCN10A SCN11A SCN1A SCN5A SCN9A SCN4B SCN1B
